Paper: PMC9684558
Gene lists read by software from the paper's tables and supplementary files (Rummagene). Names were converted to human gene symbols, whatever the organism studied; row order is not kept.

Column: 41598_2022_24743_MOESM2_ESM.docx-4-Gene_name
Caption: control respectively by using the 2−△△Ct method. Primer sequences were listed in Supplementary Table **S1**  Supplementary Tables
Genes (19): ARF4 ATP5PD CPNE3 DDX18 DEK EMG1 HSPA4L HSPD1 NOP58 PDIA4 PRMT1 RBBP4 RPS17 RPS23 RPS24 SLC1A5 SRP14 TMED10 TMX1
